Source: Rummagene, which extracts columns of genes from supplementary tables. Genes are given as human symbols even where the study used another organism, and not in the table's order.

Genes (29): CSF1R, TYROBP, CTSW, CSF3R, DUSP6, GP1BB, LILRB3, GNLY, S100A10, PTGDS, NKG7, C1orf162, LST1, CX3CR1, GLIPR2, PRAM1, SERPINA1, DUSP1, F13A1, S100A9, CD3D, CD2, CD14, MAFB, CD8A, SPOCK2, HBA2, FOS, NRGN
Column: br-13-05-01350.nxml--Gene_symbol
Caption: S2_B (Table SI). The top 30 most up and downregulated genes are shown in **Table I**  The 30 most significantly up- and downregulated genes in EBV-transformed BLCL samples (S1_B and S2_B), as compared with normal B cell samples (S1_A and S2_A)EBI3MIR155HGLAMP3lnc-EFR3B-4CD70PYCR1HMMRVWCEUBE2CPHLDA3PIK3CD-AS2CDCA2FSCN1MELKCENPMPLEKHH3CCNB2TYMSCDK1MND1CDCA3lnc-SPAG1-3BIRC5ASPMCDCA5TROAPTPX2LOC283710C16orf59CDC45

Genes (25): CDK1, TPX2, BIRC5, CDCA3, ASPM, TEDC2, CCNB2, PLEKHH3, LAMP3, EBI3, CENPM, UBE2C, CDC45, HMMR, TROAP, CDCA5, VWCE, TYMS, PYCR1, MELK, CD70, CDCA2, MND1, FSCN1, PHLDA3
Column: br-13-05-01350.nxml--Gene_symbol_1

Genes (2308): SIK1, SUN2, ZSWIM7, PTPRN2, AVPI1, CRYM, ZNF502, MAPKAPK3, CAMP, ENTPD2, RPS6KA3, DEF6, GPAT2, INSR, CD300LB, ZBTB44, STOM, SLC1A7, ADCY3, MSN, MTURN, CLEC20A, EIF2AK3, KCTD12, GNG8, CD38, TOB1, BCL11B, SREBF1, WDR12, ITPKB, UPB1, H4C8, BAD, C1orf56, THRA, TGFA, SAMD4A, TMEM65, JAKMIP1, PTTG2, TUBGCP3, S100A10, CORO2A, LRRC20, FLT3LG, APOBEC3F, MEF2B, DLL1, MGLL, PLA2G4C, CASP8, NT5DC3, CAPN2, PSTPIP1, LARGE1, ITGAL, TASOR, AEBP1, EMP3, CCNY, BEND4, PEX6, MATK, SRGAP2C, FMN1, ARMC8, CCL3L3, SULF2, DHCR7, LAMC1, HP, BLTP3B, MTARC1, CFAP276, RCL1, GFI1, KIF11, ESPL1, GIMAP2, EXOC6, EFCAB11, AK4, CEP19, MKRN1, CENPO, PDE4DIP, PGAM5, PGAM1, TSPAN33, RASA2, DST, NUSAP1, TRAF1, CCRL2, IFI27, DTX3L, ZBTB46, LOXL3, GOLGA6L6, IL16, RDX, RAB37, CCDC28B, ZC3HAV1, GSAP, MTBP, ME3, RACGAP1, S100A11, TNF, HBM, PTPN12, LGR6, ADGRA3, CAPG, DOK7, GLT8D1, SRR, RWDD2B, CD302, FAM174B, FH, HENMT1, CYFIP2, ADAM22, ZNF697, CAST, FAM117B, C2orf81, PXN, BCL2L11, GALC, RLN2, TBCB, PLEKHH3, LIMD1, CXorf65, BAGE4, TMPRSS3, CNR2, FUT8, CXCL16, PGM3, PYHIN1, CBLL1, C17orf107, CPOX, ZFAT, ATG16L2, MXRA7, FUCA2, SPAG5, MKI67, ZNF507, TMBIM1, SMAGP, EPOP, FAM161A, SYNGR1, WNT6, BCAP29, HES4, SNRK, BTN3A1, SRGAP2, TPPP, WDHD1, APOBR, RERE, GBP4, IQCN, LRRK2, DUSP6, ZSCAN12, GOLGA8R, AHR, NUP43, LILRA6, H2BC14, CDKN3, COL9A2, ANKRD13C, C9orf72, CMSS1, KLF2, TBC1D2, HPR, EPB41, PLCD1, LHPP, PKMYT1, EPB41L2, EPM2AIP1, STING1, TMPRSS6, PIK3R6, MFSD2A, CDH26, MYL5, TPST2, PAXX, KLF6, TUBA1B, CDCA8, ZC3H12C, PCDHGA7, UCK2, CYBRD1, TMEM97, SMARCD3, MIOX, ANKRD20A1, ZFP30, C12orf42, TLE1, PXYLP1, TMCC2, CA5B, CCNE1, HOMEZ, NAAA, LAIR2, TMEM273, BCL9L, ALDH3B1, CR2, CETP, RBBP8, TGFBR2, MAPK11, PSMB5, CD83, COL18A1, SACS, NLN, PIK3R5, LRP5, H2AC11, LMTK3, HIF1A, ADARB1, ZNF322, CCDC51, CCL3, CDC42EP2, FBXL5, C1R, DNMBP, NR6A1, ZFP36, C2orf68, LILRA1, NFKBIE, RRAS2, CXCR4, CLEC4A, C8G, LRR1, PRDM8, EDARADD, JPT1, DGKQ, FBXO5, NEURL2, IQSEC2, KCNQ1, ABCC5, PIGZ, RAB13, TPK1, REC8, ZFYVE28, GZF1, CDKN1A, E2F5, TONSL, DDR1, PTPRJ, CFAP45, SLC16A6, COL19A1, SLC38A5, PPT1, DNASE1L3, HEBP1, UFSP1, KLHDC9, SLAMF1, WDR62, NUDT8, LRRC8C, RMI2, AK2, KLK1, TRIP13, TIAM2, GPRASP1, GADD45A, PHTF1, DENND6A, NEK6, NAT14, TRIP6, POLA2, DERL3, PLSCR1, MNT, UBFD1, LRP6, EGR3, FBXO10, TROAP, CEACAM20, MEGF9, TYMS, FAM20C, B9D1, GSTT1, BFSP2, MRM1, MORN1, ITGAM, SARAF, BATF, PARP3, TRAIP, MSMO1, ARMH1, SLC49A3, TAMALIN, CCR1, APBB1, BIRC5, CD82, DUSP1, ABLIM3, ZNF577, SHISAL2A, FOXD1, BBS2, PTGER4, ZNF177, DAZAP2, TYROBP, RAB20, KATNAL2, ACOT7, ZBTB16, NEFH, GRHL1, GP9, PPM1M, PALD1, SGMS1, H1-5, ANK3, ODAD1, PARD3, SYCE3, CDCA7, HOPX, VAV2, B3GNT2, ZDBF2, E2F1, RAB11FIP5, UBASH3A, IL2RA, MASTL, CIRBP, LAMP3, CXCL5, RUNX1, IL1RN, RWDD2A, FBXL18, WARS1, OTULIN, RGS2, HJURP, CTSS, PTPN18, BNIP3, PAWR, QPRT, FUT4, PRMT2, PDE6G, AP2A2, ENHO, ADD3, NR1D2, MYBL2, VPREB3, F2R, CD109, DDX3X, TMEM68, MAP6D1, YBX3, CDC25B, DUSP5, RHOBTB3, FTHL17, MEF2A, OXR1, H2BC12, ID2, UTS2, FCGR2C, POLD2, MACIR, ASPM, MBP, CLIP2, LTA, CCDC106, PDCD1, SPDL1, CCSER2, TMEM178A, UBE2T, STXBP6, ZNF189, LRRN3, TEAD1, MUSTN1, RPS27, UTRN, DNAAF9, SLAMF7, C11orf96, TSHZ1, SLC5A12, KLLN, IL1RAP, CEACAM1, SETD7, C1orf21, MRPS14, SELL, EIF5, HSP90B1, RPL22L1, MKLN1, APOLD1, UBTD2, CSNK2A2, PADI2, MCF2L, ALDH1B1, LBH, PRKCH, AP1S1, CXXC4, ZNRF1, CFP, NAIP, PLAAT4, FGD3, MTFP1, ANKRD35, TAGLN, TRAF4, ACACB, CASP1, ITPRIP, NPM3, CEBPB, TBX21, PCBD1, FANCA, HYKK, ULK2, MREG, APOBEC3B, CENPE, IL27, TNIP3, KDM6B, ZNF250, SCD, RAD51D, BACH2, MAST3, FOXO6, ARHGEF17, POLR1G, PPP1R15A, AVIL, RIC1, ITGA4, ITGAX, TRMT1L, OASL, ARHGAP27, MORC4, ADAMTSL2, PARVB, ATP1B1, GPR15, CD2, KMT2E, HDAC7, NETO2, ETV7, ASF1B, CRY1, GATD1, CYCS, KIF23, KIF16B, TRIM69, GSTCD, PCED1B, PRR5, CDT1, CHST15, UCP2, CLDND2, CPNE7, DEPDC1, JPH4, STAG3, SLC22A15, CD33, PRAM1, UPP1, DOK4, GNLY, ZSWIM3, FSCN1, KDM7A, SERTAD1, WTIP, ANKK1, SGCE, SAPCD2, CENPV, DYNLL2, PRDX2, STK32C, FMNL1, FLNA, WIPF1, STAU2, NOD2, ZCCHC24, TANGO6, PRODH, FAM8A1, MTMR3, PPIF, LFNG, EARS2, SLC43A3, GP1BB, BTG3, CD3D, USP18, EZR, ZNF425, P4HA1, TMEM88, DHFR, INPP5A, CDKN1C, CKLF, NEIL1, PLD6, SIRPG, ZNF331, TRA2B, CST3, S100A6, SEC24A, LHFPL6, PCNA, ARHGAP11B, HES2, CNST, PYGL, FYB1, CD99, RAB11FIP1, CTTNBP2NL, FIGNL1, FOXRED2, MT1F, BRCA1, CHCHD7, HLA-DPB1, VEGFA, RAB27A, TBXAS1, GINS1, RORA, SSH2, FOCAD, ZNF691, MAP4K4, SOBP, FBXL16, EFHD2, NBPF3, BOLA3, ATP2C1, QNG1, FAM53B, ADCK2, CAPS, FCGRT, TRAF3, EBPL, YPEL1, MFAP1, GABARAPL1, NINL, MYH11, MROH8, FOXN3, MXI1, PDE6B, MVB12B, OSM, NFATC1, TTF2, LOC728392, VPS13D, GPHN, BIN2, ITGA5, ARHGEF6, JOSD1, BAGE, IFITM2, CDADC1, SAMD12, STARD4, CYTH4, RAD51, ABCA7, GPR174, JAG1, VPS37B, PDSS1, MS4A14, MTSS1, AGRN, IRF4, SERPINH1, IRF1, ACTN3, PIP5K1B, SLC35F2, H2AC16, MMACHC, GPBAR1, JUP, ADRB1, PHACTR1, FAM78A, ASB13, ZNF616, FAM216A, PDE4B, MXD4, ST3GAL5, TIGAR, TTC8, GGT7, CXCR2, ACSL1, CCR5, KLF9, ROGDI, CPNE2, MYCBPAP, MAN2A2, RNFT2, ZNF117, PDLIM2, S1PR2, CLK1, TFRC, SFT2D1, GNL1, HPSE, F13A1, RFC4, DISP1, MYOF, TMEM87A, CLEC3B, PSMG1, GBE1, ATL1, PRKAG2, ALCAM, SLC27A2, ATIC, ISOC2, DUSP10, LYST, EPHA4, SERPINA1, ATP5MC1, GGT1, AIFM2, MAML2, SRXN1, SPNS3, GOLIM4, TNFRSF12A, SLC31A2, SMN1, NIPAL4, RFC3, MAP3K20, IER3, TIPIN, ST6GALNAC4, RPS6, P2RY10, ZNF438, LIMS2, ARHGEF1, CXCR5, SLC2A5, ABLIM1, MAP3K8, CENPN, PPARGC1B, RIOK2, CHAC2, CSF1R, PLXND1, RASGRP4, GAMT, ABTB1, AFDN, RBMS1, MDM2, C2orf42, RAB44, CPAP, SARM1, KANK2, FICD, ACOT13, KLF12, PYCARD, FAM110A, AHCY, AQP3, TNFRSF1A, MOXD1, ACADM, HYCC1, GIMAP7, RGS12, EMC9, H2AC14, IFIT3, SPACA9, HOMER3, MAD2L1, MX1, ANG, UHRF1, POLQ, CSGALNACT2, TXNDC5, MPEG1, REEP2, ZBTB24, SPINT1, TMEM170B, HACD1, TNFRSF17, C11orf21, CNPY3, PCDHGA2, COQ3, VLDLR, CHEK1, NDFIP1, F12, PILRB, BARD1, PNPLA8, NAMPT, TMEM237, ZBTB47, SELPLG, SH2D5, EVI5L, SAMSN1, ALDH5A1, GDF15, BCAT1, PSAT1, IMPDH1, NBPF10, CENPP, MAGI3, ZNF165, SACK1D, HMOX1, MIF, YPEL3, YWHAZ, RPS6KA2, MLXIP, FOS, DACT1, POMP, H3C15, KIAA1671, GPR65, HDAC4, ATAD2, RAPH1, PTAFR, PRKCA, NLE1, MAF, PXK, L3MBTL3, HCK, TREML2, ODAD3, CENPF, SEPTIN10, CCNB2, TLR10, PPM1F, ZNF585A, CYSTM1, GABBR1, ARL5B, LTB, CCNE2, LTK, FZD3, UBE2J1, SOCS3, HAAO, FBXO46, KLHL24, SPON2, FZD2, PIK3CG, CDK14, PBXIP1, BATF3, ATF5, TNFAIP3, ACHE, EPHB6, TNFAIP2, RTN3, EGR2, MYO1E, ITGB1, ABL1, IZUMO4, CTSD, IMPA2, PIK3IP1, ECE2, C5orf63, RAD50, IKZF2, PRAG1, OPN3, RCCD1, WFS1, HIVEP3, RTL5, SYNE3, MANF, ZKSCAN4, RIMBP3, B4GALT1, SOCS1, MYNN, SLC2A14, DENND2D, ARMH3, SLC8B1, KIF21B, FUT7, SMPD3, GALNT11, NR4A2, POLR3G, C11orf24, PLCB1, RTTN, PRXL2A, DESI1, TNFSF13, DGKZ, RNF208, H4C13, ZSCAN20, FCRL3, CXCR3, SH3BGR, C4orf46, CYP1B1, PLBD1, STIM2, TMTC2, VCF2, ZNF572, SDR42E1, KNTC1, ADM, FCER1G, ZNF595, RIN1, EMB, LGR4, A4GALT, MESP1, TNFRSF8, LCK, CTTN, CKS1B, PTPRS, GGTLC1, RALGPS2, LAMB3, BEND3, TNNI2, CXorf49B, NOL3, TRAF3IP3, PCDH1, PFKP, GIMAP1, MCM2, PTPN4, GALE, JHY, PPP2R1B, DGAT1, TGFBR3, DARS2, SEMA7A, SERPINA3, CYP27A1, H2AC13, MTHFD1, IL4I1, RGS19, RECQL4, ADGRE1, TUBB2A, S100A9, HLA-A, ARAP2, FLOT2, EPDR1, FADS2, GBP5, ZNF578, TBC1D10C, C2CD3, GINS2, TUBG2, CLEC17A, GPR35, STARD10, ZNG1E, ZNF790, MARVELD2, SYTL3, SPATA13, ARHGEF10L, ZMAT1, CDKN2C, MAPRE2, CD59, SPOCK2, EPS8L1, TNFSF12, LTBP3, SLC27A1, THOP1, ARHGAP4, NFIL3, IL18RAP, ANO8, TAPT1, SBDS, SLC25A17, MYCL, ECT2, CD300E, FANCL, NEURL3, NRIP1, SPINK2, CASP10, TEDC2, ZBTB37, RNASE6, ATF3, MED18, LAT, CD27, RCN1, PAK2, C16orf95, PPP1R26, CBX5, ANKRD33B, TUBG1, NDUFAF8, CLEC12B, MAP3K1, SLC16A1, BCR, APPL2, CHODL, FAM90A1, TMEM177, DNMT3A, ADAMTSL4, ATP6V1B2, SERPINB1, STAT4, RGCC, TUBB8, CDCA2, CMTM1, JMJD7-PLA2G4B, CCL5, B4GALT2, OTUD1, ARRDC2, RHEX, SCLY, NIBAN2, DLG5, PRPS2, TRIM13, KIF1C, CMTM3, IL3RA, PYROXD2, KCNK5, L2HGDH, CKAP4, SIRPB1, STK10, ADA, HPCAL1, MOB3B, AMIGO1, ANKRD37, SLC1A4, CCNL1, AUTS2, KIF13B, DDB2, FABP5, EVI2A, EGR1, GCSH, CCDC138, ARL4A, LLGL2, THBS1, INAFM2, PLK3, SLC25A4, RASGRP1, MYB, PTPRC, RNF103, SYNE1, SHCBP1, CKB, TNFRSF9, DOCK7, GNG7, HEXD, CD69, NLRP1, MCM8, RUMY4, ELAPOR2, PHLDA3, TSPAN14, FDXR, ABCD1, CADM1, RCC1, ZGRF1, LMF1, CETN3, ACTA2, RHOB, CCDC92, CDC20, PRNP, MAP2K3, KIF18A, ITM2B, MTHFD1L, IL17C, RCAN3, GCSAM, MZB1, SOX8, PRELID3A, ZNF362, CREB5, DRAM1, CCR10, TRIM47, CRLF3, LILRB3, CENPM, ATXN7, TUBB, FBXO25, COA7, PARVG, LATS1, AKAP7, NRARP, LRRK1, RGS16, SYF2, NPL, G3BP1, SYTL1, KANK1, LAPTM4B, MRPL12, KLF11, MELK, CCDC32, AGO4, FES, TK1, CLEC16A, PRMT1, CEND1, ZC3H12A, LRFN1, FEZ1, MAFB, CMTM7, ZNF433, CDC42BPB, PIF1, PTP4A3, FBXO32, TPP2, GPR137B, SRGAP2B, PLCG1, PARP12, CAMK2G, MTMR10, ZKSCAN3, ACVR1, COLQ, SNAI1, PLIN2, CNTNAP1, AHNAK, LMNA, SPATS2, PMAIP1, GINS3, TNNC2, MRPL44, SFN, NFATC3, MYBL1, TOMM40, ZNF800, RAD18, RAP2B, PDIA5, SLC39A9, COL9A3, NPM2, IMPDH2, SIGLEC5, C9orf40, PHLDA2, HMGB3, SUV39H2, ZYX, AP1S3, TNFRSF21, PAICS, NOTCH2, CTSB, TDP1, PPP2R2B, H2AC17, MYO1F, MGAT4A, NEK3, HECA, ZFP64, RGS9, RASSF1, OSBPL8, DUSP2, BCAT2, ZMYND15, CHPF, ADCY7, BLM, ZNF584, MYD88, MRTO4, PSMB2, SIGLEC10, TAGAP, LIMD2, RIPK3, ST14, VKORC1L1, SLC17A9, IGLL1, IL6R, TUBB4B, CTBP2, XYLT1, SPA17, ZNF175, ERCC4, TLE3, NUAK2, PTGDS, TMT1A, FAM111B, TRIM50, BYSL, ARHGAP9, PARPBP, HBA2, ATM, MMS22L, GAS7, DPP4, CD70, EPB41L4A, TIMM8A, MCTP2, HOXB9, PHGDH, NOL4L, CEPT1, SLCO5A1, EBI3, PLAU, LY9, TM6SF1, CRYZ, PLAAT2, PFDN6, SUSD1, NSD2, YPEL2, GNA15, SMAD1, RASA4, ZNRF3, HOMER2, UBXN11, ENO2, JCHAIN, SOCS2, CMTM4, CYRIA, RIN3, SALL2, CALHM2, MPZL1, DNAJB1, AMY1C, GAB3, HSPA1L, RNF207, SGTB, NBPF1, SMO, FIRRM, ADPRH, CDC42SE1, KCTD1, SH3BP5, LMO2, MLC1, SORD, BEX4, VCL, GPR155, CYB5R2, OXNAD1, ADCY4, ENKUR, AKAP5, SGO1, CEACAM21, COL4A4, CHAF1B, ZNF594, LST1, PLAUR, ZWILCH, TCEAL9, OGFOD1, WWC1, TENT5C, TP73, BCAS4, VASH1, GATM, PRDX4, SIRPA, ALOX15B, TMEM229B, MSI2, ZMYM1, SGK1, GGH, UGGT2, DNAH1, PSAP, RGS1, FIG4, CPPED1, ARHGEF3, GABPB1, ZKSCAN7, C20orf204, FCER2, TSEN54, FCGR2A, KIF2C, ADPGK, FUCA1, SLC17A5, CDK6, CD151, ZNF226, OXTR, GPR18, SKA2, POGLUT2, PECAM1, PACS2, SH3PXD2A, MYOM2, IGSF9B, H4C3, ABCA5, BCAR3, ZNF775, DHTKD1, PSMC3IP, IL18R1, CD300A, HCST, UBE2C, LRRC61, LMAN1, LTB4R, ISLR, CCNB1, SMCHD1, ANXA2R, ETV3, CARD19, TWSG1, PLEKHG7, XKR6, HSBP1, SNX25, TMEM63A, PLTP, TCF7, PARP9, TAS2R10, STEAP3, TNFSF10, BACE1, POTEM, HMMR, PRRG4, PON2, RASGRP3, SERINC5, SNPH, SOWAHD, PPP1R14B, SLC16A7, ADGRG1, RASA3, CCND3, GBP3, CDH23, CACNA1H, RUMY1, OCM2, LDLRAP1, SPSB3, MCM4, AGPAT5, SRMS, SH2D2A, ZNF174, RAD54B, HMGCR, PICALM, BTN2A1, CHMP7, LRRC42, MYADM, VDAC1, TLCD3A, AURKA, LOC100653133, AFMID, PNOC, CCND2, GRAMD4, PLCH2, DAPK2, TRDMT1, JAML, NRG2, MRPS17, CARD9, TET2, CYBB, CAVIN3, METTL27, MAPK13, EZH2, NME4, PPP1R3G, PPA1, WNT10A, SULT1A4, CLEC11A, CST5, FGF11, HSD17B11, PHACTR4, SNX24, ZNF385A, TNK1, PDCD2L, P2RX7, TRIM32, LIPH, SIT1, METTL8, COCH, CHAF1A, KDM5B, APLP2, CYB561D2, PDLIM1, LCP2, RHPN2, PTP4A1, TNFSF9, DMTN, LPP, TIMD4, ZFAND5, SLC25A10, SPACA3, MFSD1, ANKRD13D, SNX22, TLE2, CEP43, TAF4B, TPBG, MLPH, FAM43A, BLNK, TTC34, ANGPTL6, RAD54L, CTNNAL1, PLCB2, VNN2, SGO2, ZNF503, BIK, CCDC34, LYSMD1, CBLB, FRAT1, JUNB, GNAZ, NOC3L, SLC9A7, ABHD17A, GZMM, RRM2B, BIRC3, FGF9, CDK4, MGAT3, NINJ1, ASNS, CTPS1, YPEL5, CABYR, PRRT3, DYNLT1, WDR54, NUPR2, GPT2, RSPH9, PPP1R10, ADRB2, TLR7, PI4K2B, CAMSAP2, MS4A7, APOO, CCDC7, HLTF, SLC27A3, BACE2, ITIH4, MTARC2, RGL1, ADAP2, TCAF2, NUF2, FCGR2B, ID1, ZWINT, INSIG1, CTSH, SPI1, ATOX1, CPAMD8, AGTPBP1, CRTC1, FOXP1, FANCI, MSC, TPTE, RASSF4, CITED4, IL1B, NBPF14, IL10RA, NCAPG2, FHL2, PUS7, AGPAT4, BLVRB, MAPK7, RASD1, GIMAP6, NDUFV3, C19orf81, AGER, BIN1, KLHDC1, UBE2S, NCF2, WTAP, MC1R, TPX2, HBG1, TLCD5, TNFSF13B, GEN1, RASSF5, ARL4C, SNX8, TTC39B, PMVK, JUN, NLRC4, NME1, POP1, VASH2, LASP1NB, CDKN2D, FANCD2, IPO5, GNG2, PTTG1, RBL2, CSRP2, PRMT5, CD55, SLC38A10, SPACDR, ELAPOR1, ACRBP, MLLT6, NR1D1, SLC18B1, ZDHHC7, TMC8, ITM2A, PDGFA, RTN4R, DNAJB6, LYL1, CDK5R1, CREG1, TKTL1, CELA1, OXER1, ADCY9, GIMAP8, NANOS3, TLR2, NHERF1, DUSP4, STIL, FCRLA, CHI3L2, XAF1, GOT1, MRPL36, IL4R, HERC5, WDR4, SLC35D2, PNMA5, CRYBG3, EIF5A2, SERPINB6, CX3CR1, ANTXR2, GINS4, CENPH, MYLIP, ADM2, COL24A1, RNF139, SQLE, CEP76, TK2, FOLR2, CTSC, OR10H2, H2AX, VAV3, TRABD2A, UROS, OIP5, SAT1, MAX, SAP25, PRKD3, FKBP1B, RNF166, SLC49A4, SLC19A2, ETS1, CD24, FKBP7, ARHGEF11, CLIC4, KNL1, MIER1, POLH, ITCH, PILRA, IL1R2, TBL1X, TLE4, FAS, ZDHHC8, SIX5, METTL1, FASN, EVL, INPP5F, HSDL2, PDE2A, GPSM2, FCHO1, CENPU, RIPOR2, COX11, RIPK2, CTH, NFATC2, SNTB1, ZFP36L2, ADA2, ITPR2, RPL27A, ALDH18A1, SPR, CAMK2N2, PTPRF, CBLN3, CIT, CACNB4, SON, HBP1, RGS3, NDRG1, NDEL1, MMP23B, BAIAP3, WHAMM, SDCBP, CLMN, NR4A3, SLC25A37, CAPRIN2, C1orf162, CKAP2, REPS2, PRTFDC1, TTC38, CITED2, MRC2, BCL11A, BAG2, PLCG2, FMNL3, CSRNP1, PXMP2, PARM1, FNIP2, SHISA5, PRC1, SMC2, LYRM4, ATF7IP, WDR76, STAT1, TXLNB, JAK1, MXD1, ETNK1, ATP2B4, ARHGAP40, NEDD4L, CEP85L, RNF44, CISH, CD6, LMNB1, VSIR, DLK2, ISCA1, MB21D2, PLEKHB1, KDM4C, PYCR1, HS1BP3, TRIM7, CRIP1, IGLL5, INCENP, CCDC112, ALDH2, CYSRT1, CHST11, PIK3R1, HRK, NCR3, GFRA3, TXN, BRI3BP, CTSW, UBE2D3, CLYBL, C21orf58, KIFBP, CD52, GPER1, CHST4, CNOT6L, MLEC, GDPD5, GLYATL1, CD72, PER1, ZNF358, TNFRSF1B, ST3GAL1, NFAM1, AKNA, VWCE, LRRC75B, KLRG1, HILPDA, EDRF1, FAH, CMKLR1, ABTB2, NT5DC1, SLC16A5, AARS1, PTPRE, RNF125, SPINDOC, NTNG2, DNAJC3, ZNF101, GMPPB, EDN1, GALNT3, GFOD2, ARHGEF40, NLRC3, PCOLCE, ST7, PDE9A, WNT10B, SLC39A14, FSD1L, LPIN3, TRERF1, PODXL2, GPR160, RTL6, PLEKHG4, NUDT6, ICAM1, RANBP1, CD40, CHAC1, SGPL1, BPNT1, DPYS, KNSTRN, FBRSL1, CD274, ZSCAN9, TRO, FKBP5, MMP25, BTLA, MCM9, RASGRP2, SLC7A5, TCTN1, OTUD7A, ACTN1, VEZF1, QPCTL, ELL2, ITGB3, IL11RA, GPRIN1, AZIN2, MIDN, CD244, STK38, ANXA11, ZDHHC9, PAX5, FNBP1, LAP3, ZNF792, ZBTB7B, OGFRL1, JAKMIP2, TXK, SLC37A2, RAMP1, AIG1, DBNDD2, BASP1, GAB2, POLE2, PJVK, APMAP, EXOC7, ZNF563, ZNF780A, DONSON, STN1, LILRA4, DCAF5, AAK1, STK38L, GPR162, CENPW, CCDC146, MOAP1, SLC27A5, SETD1B, DNAAF2, SEMA4F, SCAMP5, FSTL3, ARRB2, STAP1, PRKCE, CBX7, ABCB6, GATC, CROCC, MANEAL, TRIP10, KLF13, JAM2, ATP6V0D1, RMI1, SLC4A11, DNAJB5, PRR11, RPGR, HSPD1, HSPA6, POC1A, DACT3, PPM1N, MAFF, CHD5, MYL9, LAG3, C18orf54, HIP1R, RAB26, KIF5C, TSPAN4, CLIP3, XRCC3, PALM, SNN, DPCD, NFKB2, C16orf54, HELLS, GNRH2, PLEKHM1, SNAI3, SMIM3, FRAT2, TREM1, PLK4, MYLK, FITM2, SLC29A1, B3GLCT, ITGB5, ADAM15, MND1, GLUL, PAFAH1B2, MAP1LC3B, MADD, MINDY1, HMGN5, MIX23, LEF1, MFGE8, TBL1Y, TSLIG3A, MANEA, DHCR24, EME1, DBNL, MACROD2, ZBTB32, GSTZ1, TM7SF2, TMEM38A, CHRNE, DYNC2I2, H1-2, ZCCHC14, POU2AF1, RAB38, PGGHG, NDRG2, GPR68, SLC34A1, CD300C, DCAF1, EBF4, PAPLN, SLC7A7, TCF19, GFPT1, PLPPR2, CTSF, GIMAP5, FAM241B, RNASE1, VPS26B, GLIPR2, ISG15, ATAD5, MTHFD2, DDAH2, RRM1, DDIAS, EIF4G3, CKS2, DNAI2, ZMYND10, SLC11A1, DUSP8, USP6NL, ERO1B, CDKN2A, APOL6, STARD8, TMEM201, EXTL2, SLC25A24, RGL4, SFXN3, RAB11FIP4, NAPEPLD, FCRL1, SPINT2, GRAMD2B, SULT1A2, TMEM200A, CAVIN1, METRNL, IL17RA, GMNN, ARHGAP25, NKG7, SH3BGRL3, NBPF6, KREMEN2, DNM3, RRAGD, C2CD2, ZNF593, IFNGR1, ZNF79, NDFIP2, ACOXL, NFKBIZ, FCRL5, SLC9A5, EMX1, LDHA, JSRP1, ACTL10, CIDEB, CDCA5, IL13RA1, DHRS11, TLCD1, CARD16, POU3F1, NDRG4, PNPLA2, SEPHS1, VWA1, CNTRL, FYN, EVC, PRKACB, PDP1, HBQ1, MON2, RRP1, ENG, STX11, CPT1A, DMXL2, STK17B, ARMCX2, CLIC2, TSC22D1, GOLPH3L, PHF20L1, RGL2, PPP3CA, LTA4H, DBF4B, PRKAR1B, CYP51A1, SLC2A3, TXNDC11, LGMN, AIM2, PCDHGA8, HPDL, FBXO22, NRGN, MAN1C1, C3orf18, MIPEP, DGKA, AGTRAP, CNR1, MT1E, SPTBN1, EEIG2, SEC14L2, PACSIN1, GGTLC2, TMEM91, CDK2, S100A4, ZMAT3, PPAT, RALGDS, SOD2, LMO4, SDC1, GNB4, TTC9C, TOX2, SH3RF1, VAMP3, CCDC50, LMNB2, CTDSP1, ERP27, IFT81, IKZF1, PFKM, TIGIT, CAPZA2, DHRS3, NT5DC2, UBL3, MCCC2, GLCCI1, SGPP2, TIAM1, KLF3, TTC7B, SGK3, TARP, OSCAR, FCHO2, CSF3R, ITGB2, MAGOHB, GLYCTK, MPP1, EYA3, S1PR1, ERI2, NME8, FCGBP, MCOLN2, FZD6, GZMB, PATL2, GAPDH, EFNB1, TSPOAP1, CALHM6, PCLAF, GNG11, MARCKSL1, TMIGD2, TNFRSF25, CDK1, LEPROTL1, IFI44L, MTFR2, SDE2, ZNF280B, SLC12A7, RNF43, ANXA2, ZNF276, PINK1, UQCRB, COL5A1, RAB15, IVNS1ABP, STMN3, AP1S2, TRIM45, PEG10, SLC6A16, GSKIP, PPIL1, HDGFL3, VANGL1, SLC25A23, SMC4, PLK2, DLG3, PFKFB3, FADS1, KIF15, SIGIRR, NECAP1, FEN1, CD8A, IFRD1, SLC26A11, SPIRE1, ESYT2, ZNF462, AMT, TFEB, SLC6A6, SLFN11, SYNPO, ZNF613, CDCA3, SCIMP, TNFRSF13B, CABLES1, NFE2L3, ABCA2, ENOSF1, CD14, MYL6B, TSC22D3, KANK3, JUND, NACC2, SKI, KIAA0513, TGFBR1, ABCD3, TUBA1C, CFAP68, LYAR, ETF1, HAUS2, PLAC9, RHEB, MRPL17, SCRN1, MAFK, TANC2, NDC80, ZNF658, AKT3, FGR, TXNIP, MS4A1, RPL23A, CTNNBIP1, MYBPC3, VAMP4, PPFIBP1, KIFC1, RNASEH1, MAP3K6, OBSCN, RAPGEF2, KLHL29, CMPK2, SPRY1, ARLN, CDC45, PIK3R3, DENND5B, BMAL1, SCARB1, LILRA3, TMOD1, DCBLD2, LRRC75A, TPM3, MAPK6, IER2, LRG1, ZDHHC12, ING3, GCA, ACAT2, STMN1, SNX11, TP53BP2, FBLN5, GEMIN2, PDE4D, DDX60, RNF24, ALDOC, ZBTB21, NBPF9, FOXO4, LAMB2, SRM, LRRC3, TUBGCP4, RIT1, NOP16, ZNF296, UBAC2
Column: Supplementary_Data.xlsx-data3-Unnamed_1
Caption: overlapping downregulated genes with a <4.0 fold-change in the two datasets (S1_B and S2_B) (**Table SI**)  Supplementary Data

Paper: PMC7469576
